Paper: PMC7969657
Source: Rummagene, which extracts columns of genes from supplementary tables. Genes are given as human symbols even where the study used another organism, and not in the table's order.

Column: table2.xlsx-Sheet1-Unnamed_1
Caption: Click here for additional data file
Genes (246): ABCB1, ABCC1, ABCG2, ACACA, ACE, ACHE, ACP1, ADORA1, ADORA3, AHR, AKR1A1, AKR1B1, AKR1B10, AKR1C1, AKR1C2, AKR1C3, AKR1C4, AKT1, ALK, ALOX12, ALOX15, ALOX5, APEX1, APP, AR, ARG1, AURKA, AURKB, AXL, BCHE, BCL2, BCL2L1, BIRC5, BRAF, CA9, CASP3, CASP8, CASP9, CAV1, CBR1, CCNA1, CCNA2, CCNB1, CCND1, CDC25A, CDC25B, CDC25C, CDK1, CDK2, CDK4, CDK5, CDK5R1, CDK6, CES2, CFTR, CHEK2, COL3A1, CRP, CSNK2A1, CTSD, CXCR1, CYP17A1, CYP19A1, CYP1A1, CYP1A2, CYP1B1, CYP2C19, CYP3A4, CYP51A1, DAPK1, DHCR7, DNMT1, EGFR, EIF6, ELK1, EPHB4, ERBB2, ERBB3, ESR1, ESR2, ESRRA, F10, F2, F7, FABP1, FABP2, FABP4, FABP5, FDFT1, FGF1, FGF2, FGR, FLT3, FLT4, FOS, FUT4, FUT7, G6PD, GABBR1, GLI1, GLO1, GPBAR1, GSK3B, GSR, GSTM1, GSTM2, GSTP1, HIF1A, HK2, HMGCR, HPSE, HSD11B1, HSD11B2, HSD17B1, HSD17B2, HSF1, HSP90AA1, HSPA1A, HSPB1, ICAM1, IGF1R, IGF2, IGFBP3, IKBKB, IL2, IL6, INSR, IRF1, JUN, KCNH2, KDR, LGALS3, LGALS9, MAOA, MAOB, MAP3K8, MAPK14, MAPK3, MAPK8, MET, MMP13, MMP14, MMP2, MMP3, MMP9, MPG, MPO, MYC, NCOA2, NEK2, NFE2L2, NFKBIA, NOS2, NOX4, NPC1L1, NQO1, NR1H2, NR1H3, NR1H4, NR1I3, NR3C1, PARP1, PDGFRB, PFKFB3, PGD, PGF, PGR, PIK3CG, PIK3R1, PIM1, PLA2G1B, PLA2G2A, PLAU, PLK1, PLK4, POLB, PON1, POR, PPARA, PPARD, PPARG, PPP1CC, PPP2CA, PRKCA, PRKCH, PRSS1, PSEN2, PSMD3, PTAFR, PTGER1, PTGER2, PTGES, PTGS1, PTGS2, PTK2, PTPN1, PTPN11, PTPN2, PTPN6, PTPRF, RAF1, RASA1, RASSF1, RB1, RELA, RORA, RORC, RUNX2, SCD, SELE, SELP, SERPINA6, SERPINE1, SHBG, SHH, SIGMAR1, SLC5A2, SLC6A2, SLC6A4, SQLE, SRC, SREBF2, SSTR1, SSTR2, SSTR3, SSTR4, SSTR5, STAT1, STAT3, SYK, TBXAS1, TEK, TERT, TLR9, TNKS, TNKS2, TOP1, TOP2A, TP63, TTR, UGT2B7, VCAM1, VCP, VDR, VEGFA, XDH
